Paper: PMC7403585
Gene lists read by software from the paper's tables and supplementary files (Rummagene). Names were converted to human gene symbols, whatever the organism studied; row order is not kept.

Column: 41598_2020_70157_MOESM2_ESM.xlsx-TargetScan7-Supplementary_Table_S1_Target_genes_of_miR-7-5p_was_predicted_with_Targetscan_databases
Caption: that eIF4E might be the target gene of miR-4634 via TargetScanHuman 7.235 (Supplementary Table **S1**)  Supplementary file2 (XLSX 66 kb)
Genes (603): ABCB11 ABL2 ACOT9 ACVRL1 ADH5 AGO3 AGPAT2 AIG1 AJAP1 AKR7A2 ALKBH1 AMH ANKH ANKRD12 ANKRD13B ANKS1B AP3D1 APBA1 APC2 APOBEC3C APOBEC3D APOF ARHGAP27 ARHGEF4 ARL10 ARL11 ARSK ARSL ASB8 ASGR1 ASIC2 ASPA ASPNAT ATP11A ATP5MF-PTCD1 AVP AXIN1 B3GALT6 BARX1 BAZ2A BCL2L15 BFAR BHLHA15 BICD2 BICRA BIN1 BIVM BKGD BMPR2 BORCS7 BRD1 BRD3 BRPF1 BTBD7 C14orf132 C15orf40 C17orf75 C2CD2 C2CD4C C8orf82 CACNA1A CACNG8 CALN1 CALR CAPRIN1 CAPZA2 CARF CARHSP1 CASZ1 CATSPERG CBARP CBLN1 CBY3 CCDC127 CCDC142 CCDC174 CCDC69 CCL5 CCNP CCR4 CCS CD3E CD3G CD68 CDC14B CDC42BPG CDC42EP1 CDIPT CDKN2A CDR2L CENPI CENPM CEP19 CEP76 CERS1 CERS4 CERT1 CFAP418 CFAP44 CHD5 CLNK COA8 COPA COX20 COX6B1 CPLX1 CPN2 CRAMP1 CRCP CRISPLD2 CSE1L CSMD1 CSPG4 CTC1 CTF1 CTSD CUEDC1 CXorf38 CYB5A CYP20A1 CYS1 CYTH2 DAGLA DAPK3 DBNL DCAF16 DCUN1D2 DDX19B DDX4 DENND2B DENND2C DENND5B DHFR DIS3 DMWD DNAAF9 DNAJC24 DNAJC28 DNAL1 DOLPP1 DOT1L DRC4 DUOXA1 DUXA DZANK1 DZIP1 EFS EGR3 EHD2 EHMT1 EIF2S3 EIF4E ELAPOR1 EMILIN2 EML4 EMX2 ENAH ENGASE EPHX2 EVI5L EVX1 EXOC3 EXOSC6 EXTL1 F12 F2R FAAP100 FAM114A1 FAM120AOS FAM161A FAM3D FAM90A1 FAM90A26 FANCA FANCB FBXL18 FBXO44 FDFT1 FEM1A FKBP5 FOXO6 FTO FUS FUT6 FYRD1 G6PC1 GAA GABPB2 GALNT6 GATAD1 GBGT1 GBP4 GBX2 GDPD1 GDPGP1 GEMIN6 GEMIN8 GHITM GJA9 GJC1 GK5 GLT1D1 GLTP GNG4 GOLGA3 GP1BB GPN2 GPR155 GPR161 GPRIN3 GRK2 GRK4 GSR GTF2IRD1 GTPBP10 H2AC15 H2BC21 H2BC5 H3C1 H3C14 H3C15 H3C7 H4C12 H4C3 HAUS2 HCFC2 HDAC10 HDAC4 HES2 HIC2 HJURP HMGCR HOXA13 HOXA3 HOXA9 HOXB8 HOXC5 HSPA2 HSPA4L IDE IDS IFT22 IGF2BP2 IKBIP IKZF3 IMPG2 INF2 INMT INTS2 ISLR2 ITGA2 IVD JPH3 KBTBD13 KCNC3 KCNE5 KCNJ15 KCNJ5 KCNK6 KCNMB1 KCTD21 KDM5A KIAA0408 KIAA1671 KIFC2 KLC2 KLF2 KLHL11 KLK9 KRT86 KSR2 LARP4B LATS1 LEP LMBR1 LONP2 LONRF2 LRP10 LRPAP1 LRRC1 LRRC14 LRRC14B LRRC27 LRRC3C LRRC40 LY6G5B LY6K LYPD1 LZTS1 MAD2L1 MAEA MAFB MAP2K2 MAPKBP1 MASTL MATN4 MCM4 MCOLN1 MED9 MELTF METTL16 MFAP2 MFSD2A MIB2 MICA MICOS10 MINAR2 MKNK2 MMS19 MOGAT2 MORN4 MR1 MRM3 MROH6 MRPL12 MRPS10 MSC MTCL3 MTO1 MTRFR MXRA7 MYCBP MYDGF MYNN MYOD1 NAA38 NAA60 NARF NCKAP1 NCMAP NDUFS1 NEUROG3 NFATC2IP NFE2L1 NFIC NFYB NIP7 NLRP1 NLRP12 NOXO1 NPBWR1 NPR1 NRDE2 NRG2 NUGGC NUP155 NYNRIN ODF2L OGFOD3 OLIG3 OPA3 OPN1MW OPN1MW2 ORAI1 ORAI2 ORC1 OSBPL2 OTP OTX1 OXT PACS1 PAFAH2 PALM PCBP3 PCYT2 PDCD7 PDE4C PEAK3 PELP1 PEX13 PEX26 PGGHG PGLS PGM2L1 PHACTR4 PHF7 PIGL PINX1 PLAAT3 PLEKHA2 PLEKHA4 PLIN3 PLIN5 PLXND1 PMPCA PNMA8B PNRC1 POLH POLR3F PPFIA3 PPM1D PPM1K PPP1R13B PPP2R1B PPP2R2D PRDM15 PREX2 PRIM1 PRKAR1B PRPF38A PRR18 PSMB2 PSTPIP1 PTAFR PTCD1 PTK6 PURB QSOX1 R3HDM2 RAD51 RAET1E RASGRP4 RAX RBBP9 RBM3 RBPJL RC3H1 RDH13 REEP6 RESF1 RFWD3 RHOH RNF125 RNF126 RNF157 RNF19B RNF222 RPA1 RPL24 RPL36 RRAGD RRM1 RRM2 RRP36 RSPH1 RSPH3 RUNDC1 RWDD2B SACK1F SAMD5 SAR1A SBNO1 SCAF4 SCARF1 SCIN SCRT2 SDHAF4 SEMA3G SERPINE1 SFN SH2D3A SH3D19 SHB SHMT1 SHOX2 SHPK SHROOM1 SIRAL2 SIRPB2 SIT1 SKAP2 SKOR1 SLC11A1 SLC16A1 SLC16A13 SLC24A4 SLC25A15 SLC25A45 SLC28A2 SLC44A4 SLC4A8 SLC68A1 SLC9A3 SLC9A7 SLITRK1 SMCR8 SMPDL3B SMYD4 SND1 SNX22 SORCS2 SOX7 SPATA2 SPOUT1 SPRN SRSF7 SSH1 SSTR2 ST3GAL6 STAU2 STK11 STRIP2 STX3 SULT2A1 SVOP SYAP1 SYNRG SZT2 TADA2A TADA2B TAFA5 TAOK1 TAS2R4 TBC1D10B TBC1D15 TBC1D24 TBC1D30 TBCC TBL3 TBXA2R TECPR1 TECPR2 TGS1 TIGAR TIPE1 TLCD3B TLR8 TM4SF20 TMC6 TMEM201 TMEM259 TMOD3 TMPPE TNFRSF13C TNFRSF1B TNFSF15 TOPBP1 TPGS1 TRIM58 TRIOBP TRPV2 TTBK1 TTC38 TTC39A TTF2 TTPA TTPAL TUBB6 TUBD1 TWIST2 UBN2 UBTD1 UEVLD UNC119B UNKL UQCC3 UQCR11 USHBP1 VAV3 VPS41 VPS4A WDPCP WDR12 WDR13 WDR70 WNT1 XBP1 XPNPEP3 XPO4 XRCC2 XTBD1 YIPF4 YPEL1 YWHAE ZBP1 ZBTB3 ZBTB8B ZCCHC8 ZDHHC8 ZFP14 ZFP30 ZFP82 ZIC4 ZMAT3 ZNF101 ZNF277 ZNF347 ZNF383 ZNF430 ZNF431 ZNF440 ZNF461 ZNF483 ZNF526 ZNF549 ZNF555 ZNF560 ZNF563 ZNF573 ZNF607 ZNF639 ZNF682 ZNF7 ZNF70 ZNF701 ZNF74 ZNF766 ZNF793 ZNF799 ZNF816 ZNF841 ZNF843 ZNF844
